Source: Rummagene, which extracts columns of genes from supplementary tables. Genes are given as human symbols even where the study used another organism, and not in the table's order.

Genes (15): TGFB1 RICTOR MYC MKNK1 SRF NFASC LARP1 APP UBA1 MLXIPL TP53 BRD2 YAP1 ESR2 CAT
Column: gaae033.nxml-Table_3-Upstream_regulator

Paper: PMC11444741
